Gene lists read by software from the paper's tables and supplementary files (Rummagene). Names were converted to human gene symbols, whatever the organism studied; row order is not kept.

Genes (5): ADH6, DNHD1, PTPN4, RRBP1, SLC25A14
Column: 41467_2021_24099_MOESM8_ESM.xlsx-Supplementary_Figure_10-Unnamed_1

Paper: PMC8213729
